Paper: PMC8442341
Source: Rummagene, which extracts columns of genes from supplementary tables. Genes are given as human symbols even where the study used another organism, and not in the table's order.

Column: v1.xml-Table_1-HUMAN
Genes (16): MUC1, MUC12, MUC13, MUC15, MUC16, MUC17, MUC2, MUC20, MUC21, MUC22, MUC4, MUC5AC, MUC5B, MUC6, MUC7, SEA
